Source: Rummagene, which extracts columns of genes from supplementary tables. Genes are given as human symbols even where the study used another organism, and not in the table's order.

Genes (234): ANAPC11, ARIH1, ARIH2, BARD1, BFAR, BIRC2, BIRC3, BIRC7, BMI1, BRCA1, CBLB, CBLC, CBLL1, CBLL2, CCNB1IP1, CGRRF1, CHFR, CNOT4, COP1, DCST1, DPF1, DTX2, DTX3, DTX3L, DTX4, DZIP3, FANCL, GTF2H2, HERC3, HLTF, LNX1, LNX2, LONRF2, LONRF3, LRSAM1, MARCHF1, MARCHF2, MARCHF3, MARCHF5, MARCHF6, MARCHF7, MARCHF8, MARCHF9, MDM4, MEX3B, MEX3D, MGRN1, MIB1, MIB2, MID1, MID2, MKRN1, MKRN2, MKRN3, MNAT1, MSL2, MUL1, MYLIP, NEURL1, NEURL2, NFX1, NFXL1, NHLRC1, NOSIP, NSMCE1, OBI1, OSTM1, PCGF1, PCGF2, PCGF3, PCGF5, PCGF6, PDZRN4, PEX10, PEX12, PEX2, PHF7, PJA1, PJA2, PML, PPIL2, PRKN, PRPF19, RAD18, RAG1, RAPSN, RBBP6, RBCK1, RBX1, RCHY1, RFFL, RFPL1, RFPL3, RFPL4B, RING1, RLIM, RNF10, RNF103, RNF11, RNF111, RNF112, RNF113A, RNF114, RNF115, RNF121, RNF122, RNF125, RNF126, RNF128, RNF13, RNF130, RNF133, RNF135, RNF138, RNF139, RNF14, RNF141, RNF144A, RNF144B, RNF146, RNF148, RNF149, RNF150, RNF151, RNF152, RNF166, RNF167, RNF168, RNF170, RNF175, RNF180, RNF182, RNF183, RNF185, RNF19A, RNF19B, RNF2, RNF20, RNF208, RNF212, RNF217, RNF24, RNF25, RNF26, RNF31, RNF32, RNF34, RNF38, RNF4, RNF40, RNF41, RNF43, RNF5, RNF6, RNF7, RNF8, RSPRY1, SH3RF1, SH3RF2, SHPRH, SIAH1, SIAH2, STUB1, SYVN1, TRAF2, TRAF3, TRAF4, TRAF5, TRAF6, TRAF7, TRAIP, TRIM10, TRIM11, TRIM13, TRIM15, TRIM2, TRIM21, TRIM22, TRIM23, TRIM24, TRIM25, TRIM26, TRIM27, TRIM28, TRIM31, TRIM32, TRIM34, TRIM35, TRIM36, TRIM37, TRIM39, TRIM4, TRIM41, TRIM42, TRIM43, TRIM45, TRIM46, TRIM47, TRIM48, TRIM49, TRIM5, TRIM50, TRIM51, TRIM52, TRIM54, TRIM55, TRIM56, TRIM59, TRIM60, TRIM61, TRIM62, TRIM65, TRIM68, TRIM69, TRIM7, TRIM74, TRIM9, TRIML1, UBE3A, UBE3B, UBE3C, UBE4A, UBOX5, UHRF1, UHRF2, UNKL, VPS11, VPS18, VPS41, WWP1, XIAP, ZNRF1, ZNRF4, ZSWIM2
Column: pone.0156718.s003.xlsx-Sheet1-Gene_name
Caption: PCR to prepare transcription templates (the vectors in category A in Fig 1 and **S1 Table**)  List of E3 ubiquitin ligases E3s in the protein array.(XLSX)  Click here for additional data file

Paper: PMC4889105
